Gene lists read by software from the paper's tables and supplementary files (Rummagene). Names were converted to human gene symbols, whatever the organism studied; row order is not kept.

Genes (100): SUSD1 MREG DCX EBI3 MALT1 SERPINF2 IL4I1 PKIB IDO1 TIFAB TBC1D8 BID CHRFAM7A ETV3 CD1E ALPK2 IGLON5 MCOLN2 LRRC26 THEMIS2 MOB1B RUBCN DNASE1L3 SLC15A4 PLD4 PTCRA IL15 RASSF2 GLT1D1 NR4A3 LAMP3 HMSD CRLF2 SHD FLT3 ZBTB18 CCL17 UPK3A CD274 SH2B3 PACSIN1 NRROS SPIB CHAF1A OPN3 CD86 SEMA7A ICOSLG DUSP5 CBFA2T3 GPR157 FCHSD2 ETV6 CSF2RA GNAO1 CLCN5 IRF4 TTYH2 DAPP1 RHEX CCL22 HLA-DQB2 EDEM1 CERS6 ZFAT SMPD3 CYRIA AOC1 CHML PLAC8 IRF8 CIITA SLAMF7 CD1A TVP23A WDFY4 CCL19 P2RY6 BCL2L14 ACHE CLEC9A CSF2RB ATF5 TAMALIN CFP SLC41A2 MPEG1 PPM1J CLEC4C CD80 SLCO5A1 NOPCHAP1 S100B SCT LILRA4 LGALS2 TNNI2 GPR183 SLC7A11 CD83
Column: 12885_2025_14150_MOESM1_ESM.xlsx-Table_S2-Table_S2_The_100_maker_genes_of_the_cell_types_subtypes_in_the_scRNA_dataset

Genes (91): PLN FHL5 CDH6 MAP3K7CL PDE3A EGFLAM HEYL TRPC6 ACAN MCAM ENPEP CCDC102B GUCY1B1 ANGPT2 HIGD1B RASL12 EBF2 EDNRA TBX2 MOCS1 FAM162B CACNA1H GUCY1A2 IRAG1 FAM13C SYNPO2 ITGA7 NOTCH3 REM1 GJA4 KCNMB1 SLCO1C1 FRZB PLCE1 NFASC EPS8 LYPD1 PLXDC1 C4A RERGL SUSD2 LINGO1 KCNJ8 LURAP1L DPY19L2 RBPMS2 KCNE4 SEMA5B SLC7A2 GRID1 HRC NMNAT2 HEY2 PARM1 COX4I2 C4B LMOD1 LGI4 COXFA4L2 RNF152 TMEM74B PDE1A GPR20 OR51E1 EFHD1 LZTS1 CSPG4 CABP1 SLC38A11 SERPINI1 C1QTNF1 ATP1B2 NRIP2 PPP1R14A WFDC1 RGS5 ACTA2 PTP4A3 ARHGEF17 ABCC9 GJC1 SSTR2 DAAM2 RASD2 IBSP AVPR1A PI15 MYH11 EGFL6 FOXS1 KCNA5
Column: 12885_2025_14150_MOESM1_ESM.xlsx-Table_S2-Unnamed_1

Genes (90): TMEM233 ALS2 TPSB2 GATA1 PAQR5 ITGA2B IL5RA RAB44 PROM1 LASP1NB ABCC4 IL33R FER P2RX1 CADPS NTRK1 ATP6V0A2 CD33 ENPP3 TPSD1 P2RY14 SYCP2L GMPR MLPH KRT1 FCER1A LIF CALB2 CTTNBP2 CTSG HPGDS ST8SIA6 ACSL4 GATA2 NDST2 HDC PRG2 ALOX5 SLC24A3 KLRG1 RGS13 CATSPER1 CLNK ADCYAP1 LTC4S SMIM1 RAB27B TESPA1 GCSAML CPA3 LEO1 MS4A2 SMIM24 GFRA3 SLC18A2 TPSAB1 KCNH2 CDK15 SLC26A2 HPGD SVOPL ATP1A4 CRLF2 LGALS12 ADGRE2 TLDC2 SIGLEC6 MAOB RHEX RASGRP4 NSMCE1 VWA5A SLC4A8 DYNLT5 BTK KIT BMP2K PTGS1 KIAA1549 SIGLEC8 GALNT6 PPM1H GALC IL9R RENBP ARHGAP6 CNRIP1 PIK3R6 SLC45A3 ARMH1
Column: 12885_2025_14150_MOESM1_ESM.xlsx-Table_S2-Unnamed_2

Genes (99): SIGLEC1 MMP9 TNFSF13 FGR SLC7A7 IFI30 CALHM6 CD163 CYBB OSCAR FCER1G CCL3L3 SIGLEC9 LYZ FCGR2A C1QB G0S2 FCGR1A FCN1 NAIP NCF2 IL1RN CD300E PTAFR AIF1 MNDA SIGLEC12 VSIG4 C1orf162 SIGLEC7 PLAUR MS4A7 RAB20 CD300A CD300C LILRB3 NLRP3 TFEC CSF3R COXFA4L3 FPR3 DMXL2 LILRB4 EMILIN2 SDS PILRA ANPEP TREM1 TLR2 IL1B FPR1 MS4A4A PLA2G7 SLC43A2 FBP1 PLEK OLR1 SLAMF8 CLEC4A CXCL8 CD86 HCK LILRB2 CLEC10A FCGR3A GPR84 SIRPA MCEMP1 SLC16A10 LILRA5 CCRL2 CLEC7A IGSF6 MS4A6A LAIR1 APOC1 C1QC TYROBP TBXAS1 C5AR1 BCL2A1 ITGAX CCL3 LRRC25 EREG CLEC5A C1QA HK3 MSR1 LST1 MRC1 CD68 CLEC4E AQP9 SPI1 SLC11A1 CD14 CSF1R SERPINA1
Column: 12885_2025_14150_MOESM1_ESM.xlsx-Table_S2-Unnamed_3

Genes (91): KLRC2 ITGB7 NCR1 CD3D LCK ZNF683 KLRC3 HAVCR2 GZMM PTPRCAP LRRN3 CCL5 CD3G CTSW PARP8 CBLB XCL1 XCL2 ARHGAP9 SH2D2A CD3E SYTL3 SRGAP3 TNIP3 FASLG CRTAM EVL AKAP5 GPR65 CSF1 CLEC2D SLA SLFN12L SLA2 DAPK2 TMIGD2 MYO7A TBX21 CHST12 CD96 KRT86 SIRPG CLEC2B GZMB KLRC1 THEMIS PDCD1 OXNAD1 IL2RB APOBEC3G IKZF3 RAB27A DOK2 TNFSF4 CD8A CD2 IFNG CXCL13 CCL4 PTPN7 APOBEC3C GZMH CD244 SAMD3 KLRD1 CST7 ALOX5AP LAG3 NKG7 OASL PRF1 PSTPIP1 NELL2 CD7 CXCR6 TIGIT CD247 CD8B GNLY GPR25 PTPN22 CLIC3 HCST PDE3B ITGAE GZMA PLAAT4 DUSP4 ATP8B4 CD52 KIR2DL4
Column: 12885_2025_14150_MOESM1_ESM.xlsx-Table_S2-Unnamed_4

Genes (100): NUF2 INCENP DEPDC1B ARHGAP11A TYMS ESCO2 TPX2 SKA3 SHCBP1 KIFC1 NCAPG2 HMMR ASF1B ASPM KNL1 MTFR2 PLK1 ZWINT GTSE1 MXD3 KIF11 CDCA2 CENPF NCAPG CDCA5 H3C7 MAD2L1 H1-3 DIAPH3 AURKB KIF4A TOP2A CENPA E2F2 BUB1 CENPE FBXO5 H2AC4 TCF19 BUB1B SPAG5 HJURP NCAPH H2AC12 RRM2 H3C2 CDCA8 TTK CCNA2 CDC25C RAD51AP1 KIF23 H2AC13 C21orf58 MELK KIF14 CDK1 SKA1 H2AC16 TRAIP STIL POLQ SGO1 ANLN CDCA3 DTL H3C3 PKMYT1 DLGAP5 ARHGEF39 PCLAF SPC24 H2AC21 H3C8 MKI67 KIF15 CLSPN UBE2T CKAP2L H2AC14 CCNB2 KIF18B E2F8 NUSAP1 SGO2 PLK4 RACGAP1 NDC80 UHRF1 ZNF367 UBE2C FBXO43 NEIL3 MCM10 SPC25 H2BC14 H2AC17 FANCI H1-5 KIF2C
Column: 12885_2025_14150_MOESM1_ESM.xlsx-Table_S2-Unnamed_5

Genes (96): CD3E LTB CCR8 HS3ST3B1 PBXIP1 SELPLG MAGEH1 CD7 CD6 PBX4 CTLA4 RTKN2 GBP5 GATA3 ZC3H12D IL32 UCP2 PIM2 GALM BATF CUL9 STING1 HNRNPLL FANK1 IKZF2 DUSP4 CYTIP SATB1 CCR6 IL18R1 RORA PIK3IP1 TNFRSF4 PTPRC MAF CD28 CARD16 FAS CCR4 TNFRSF1B ICAM3 TNFRSF25 CD177 RASGRP1 F5 CRADD CD3D CD2 TNFRSF18 SPOCK2 CXCR3 ITK TNIK LCK CD5 CD247 LEPROTL1 CD27 IL2RA STAT4 PHTF2 IL12RB2 TRAF3 FYB1 SKAP1 FBLN7 P2RY10 GCNT1 LAT LAIR2 IL7R ADTRP SH2D1A GNG2 SH2D2A FOXP3 IL1R2 CXCR6 ICOS TBC1D4 FAAH2 IKZF4 DUSP16 NIBAN1 CD4 STAM IL21R SLAMF1 IL2RG LY75 BIRC3 STK17B CORO1B IL12RB1 TTC39C TIGIT
Column: 12885_2025_14150_MOESM1_ESM.xlsx-Table_S2-Unnamed_6

Genes (94): TNFSF8 FYB1 TESPA1 MAL SELL DGKA FBLN7 FXYD7 LTB TC2N CCR4 LIME1 FAM177A1 CD28 YPEL5 CCR7 RNF125 EML4 ZC3H12D FYN GPR183 TCF7 SC5D PASK NOP53 ARHGAP15 CNOT6L CD3E TRAT1 RORA MGAT4A CXCR4 LEPROTL1 PBXIP1 P2RY10 IL7R SESN3 CD40LG CAMK4 USP36 FXYD5 CD48 TNFRSF25 PDCD4 RGCC FKBP5 KCNA3 CD6 CD5 SESN1 USP3 S1PR1 INPP4B RCAN3 KLRB1 ITPKB GIMAP5 ICAM2 ATXN7 GIMAP4 IKZF1 PTGER4 SH3TC1 CDC42SE2 CMTM8 MCUB GIMAP7 PIK3IP1 CCR6 SORL1 TNIK FLT3LG PTPRC LEF1 P2RY8 RASA3 PBX4 S1PR4 CREM EPB41 PPP2R5C CDKN1B FCMR ITK SATB1 SARAF ARID5A ANKRD12 MBP SPOCK2 FAAH2 AP3M2 GIMAP1 BCL11B
Column: 12885_2025_14150_MOESM1_ESM.xlsx-Table_S2-Unnamed_7

Genes (86): AFF2 RAD54L CD22 BFSP2 ARHGAP44 P2RX5 EML6 BACH2 E2F2 HASPIN PCLAF STAG3 CD79B TEC XKR6 MKI67 CENPU CDKN3 UHRF1 NDC1 H1-5 FCRLA VNN2 CDCA3 EAF2 STAP1 RASSF6 IFNLR1 CPNE5 RGS13 IRAG2 SHCBP1 KLHL14 ZNF804A BRI3BP BCL7A CAMP HRK MYBL1 TRIM55 MND1 SYBU PKHD1L1 PNOC KCNK12 GINS2 AURKB POU2AF1 FAM111B CD180 CDCA2 RMI2 NEIL1 ACY3 OGG1 RRM2 SLC2A5 CDT1 ANKLE1 S1PR2 DHFR FAM81A DRC10 ELL3 CDCA7 MYBL2 PRPSAP2 H3C2 GCSAM E2F1 KNL1 FAM76B SPINK2 NUGGC WDR76 TERF2 CENPM HTR3A E2F5 BIK RAD51 RFC3 TCL1A MEF2B ZFAND4 DTX1
Column: 12885_2025_14150_MOESM1_ESM.xlsx-Table_S2-Unnamed_9

Genes (85): BLNK RASGRP2 FCRL2 FCRL1 RAB30 FCMR VPREB3 SNX2 CHI3L2 MEF2C BLK BTK TLR10 GAPT CD22 TCL1A HLA-DOB GRAMD1C IRF8 SPIB ARHGAP24 RALGPS2 AFF3 HLA-DQA1 NCF1 TMEM156 GNG7 SCIMP BCAS4 POU2AF1 ARHGAP25 PAX5 FGD2 LY9 TEX9 COL19A1 SMIM14 NIBAN3 ORAI2 CD37 PNOC CD72 SHISAL2A HLA-DRA BACH2 HLA-DQB1 HLA-DOA CD83 CR1 LY86 CXCR5 SIDT1 TNFRSF13B FAM177B FCRLA WDFY4 POU2F2 NFKBID SEMA7A CAMK1D PARP15 PLCG2 FCER2 PIKFYVE STAG3 HVCN1 LYN CD79A MS4A1 CD19 BANK1 ADAM28 RIPOR2 RCSD1 ST6GAL1 KDM4B KLK1 HLA-DPB1 CD79B CLEC17A RUBCNL HLA-DMB STAP1 CR2 TNFRSF13C
Column: 12885_2025_14150_MOESM1_ESM.xlsx-Table_S2-Unnamed_10

Genes (98): CLEC14A ADAMTS9 GNG11 ARHGAP29 PLVAP PDE2A DIPK2B LDB2 RAMP2 CD93 SOX18 TSPAN7 AQP1 APOLD1 EGFL7 NOSTRIN SYNPO PLXND1 HOXD9 ZNF385D RASIP1 KANK3 RND1 NOTCH4 FLT1 TIE1 NOS3 TM4SF18 BCL6B CCL14 MMRN1 CLDN5 RAPGEF4 CDH5 DYSF CYYR1 PTPRB ADCY4 THSD7A PREX2 PCDH17 C2CD4B VWA1 ENG RNASE1 F2RL3 PODXL PALMD ACKR1 FAM167B JAM2 IL3RA TMEM255B ADGRF5 RAPGEF5 INSR HSPG2 DLL4 CRIP2 ESAM RAPGEF3 EMCN PECAM1 DOCK9 TEK ADGRL4 CLEC1A RHOJ PCDH12 KDR FLT4 SHE GRB10 AFAP1L1 ERG MEOX1 SLCO2A1 SHANK3 HYAL2 CALCRL SHROOM4 ARHGEF15 ROBO4 MCTP1 SOX17 NPDC1 COL15A1 TMEM88 CAVIN2 SELE MMRN2 VWF MYCT1 HOXD8 APLNR RAMP3 SPNS2 STC1
Column: 12885_2025_14150_MOESM1_ESM.xlsx-Table_S2-Unnamed_11

Genes (98): FXYD1 PODN FAIM2 OLFML1 MFAP4 MGP NFIA SRPX ADAMTSL3 CYP4B1 GSN MAMDC2 ADAM33 FBLN2 PLAC9 C16orf89 CLEC3B SCARA5 PCOLCE2 ABCA9 ANK2 SLIT3 ABCA8 PLPP3 FBLN1 CLU PRELP SEMA3C MEDAG DPT OGN CHRDL1 LEPR C1QTNF2 CPQ LTBP4 TCF21 RNASE4 HSPB6 CFD PLA2G2A IGFBP6 DCLK1 PTGIS IGF1 GSTM5 ABCA6 CILP OMD IGSF10 GALNT16 COL14A1 MFAP5 CFH GFRA1 LAMA2 ANGPTL1 PLTP CYBRD1 ELN AOX1 CXCL12 C3 ABCA10 SVEP1 TMEM100 VEGFD C7 SERPINE2 PI16 CADM3 SLIT2 GFPT2 TNXB C1QTNF3 PAMR1 VIT GPX3 PID1 ITGBL1 APOD CCN5 ADH1B NDNF F10 FHL1 SCN7A CCDC80 FBLN5 SOD3 GALNT15 ADGRD1 DCN FGF7 EFEMP1 LRRN4CL XPNPEP2 ABI3BP
Column: 12885_2025_14150_MOESM1_ESM.xlsx-Table_S2-Unnamed_12

Genes (99): MYL9 MXRA8 COL6A1 LUM EFEMP2 FNDC1 STEAP1 CLMP GPX8 COL8A1 ANGPTL2 ANTXR1 GOLM1 ADAMTS2 CERCAM PLPP4 SULF1 PDLIM3 INHBA MXRA5 COL6A2 MFAP2 RCN3 PLOD2 CST1 C1QTNF6 ADAM12 THBS2 RGS4 TGFB1I1 POSTN ISLR PCOLCE FKBP10 COL6A3 RHOBTB3 COL10A1 TMEM158 COL1A1 FN1 PTK7 NREP MMP11 CALD1 MMP1 SPARC ZNF469 CALU WNT2 P4HA3 TPM2 AEBP1 PRRX1 GPM6B CPXM1 DIO2 COL11A1 LOX VCAN GREM1 ADAMTS12 FAP COL5A2 LOXL2 CDH11 GLT8D2 PARVA COL1A2 CREB3L1 ITGB5 RARRES2 COL5A1 CCN4 PODNL1 COL3A1 BGN SPON2 WNT5A COL12A1 NTM THY1 PDPN CLEC11A KIF26B CTHRC1 MMP3 TMEM119 TAGLN MMP14 EMILIN1 LRRC15 CTSK TENM3 GPC6 BMP1 KDELR3 MMP2 TPM1 PALLD
Column: 12885_2025_14150_MOESM1_ESM.xlsx-Table_S2-Unnamed_13

Genes (98): ZG16B SLC34A2 ERN2 KLK7 SULT2B1 MYH14 VGLL1 LCN2 SLPI PLEKHS1 SPRR3 SPRR2D VSIG2 FUT3 TMPRSS2 MUC4 FAM3D PI3 SLC6A14 SDCBP2 ADGRF1 LRRC26 MAB21L4 AGR2 KRT4 OCLN MUC1 LIPH CST6 TRIM31 C1orf116 FUT6 LTF TMEM125 TJP3 CEACAM6 SPRR1A SCEL LMTK3 EPS8L1 KRT80 SPDEF MSLN RNF223 GDPD3 B3GNT3 PTPRH AZGP1 S100P PSCA RNF39 STEAP4 CEACAM1 C6orf132 PGCKA1 TTC9 PRSS22 BCAS1 DUOX2 SLURP1 ATP10B FUT2 CXCL17 SMIM22 PDZK1IP1 BICDL2 KRT7 SPRR2A NCCRP1 PRR15L LYNX1 CYSRT1 TMEM45B LMO7 SERPINB11 SCGB3A1 C9orf152 MUC16 PRSS8 MACC1 TMC5 PIGR SPRR2E GCNT3 A2ML1 SCNN1A IL36RN FOLR1 TCN1 TMPRSS11E MSMB SMIM5 SLC44A4 RHCG KLK13 MUC20 CLDN3 PRSS27
Column: 12885_2025_14150_MOESM1_ESM.xlsx-Table_S2-Unnamed_14

Genes (96): LGALS7 HMGB3 AP1M2 SFN CBLC DHCR24 F11R IMPA2 CSTA SPINT2 TRIM29 SOX15 KCTD1 TNS4 TACSTD2 CXCL14 KRT18 ABCC5 F12 DSP KRT6A ALDH3A1 GBP6 UGT1A6 TRIM7 KRTCAP3 MAGEA3 SOX2 KLC3 S100A2 GJB3 KLF5 LYPD3 GPR87 DSC2 DSC3 PKP3 KRT8 CBR1 TMPRSS4 ANXA8L1 LAD1 PLPP2 CALML3 AKR1C2 KRT17 KRT19 KRT5 GPC1 EPCAM S100A16 ADH7 RHOV TPD52L1 IRF6 C19orf33 CLCA2 SLC2A1 DSG3 WNT7B TP53AIP1 SERPINB5 TP63 GPX2 NTS KRT16 CYP2S1 CFAP251 JUP COL17A1 ANXA8 NQO1 STAP2 FGFBP1 S100A14 GJB5 CLMB AKR1B10 GJB6 LY6D KRT6B VSNL1 AKR1C3 PERP RAB38 KRT14 DMKN RAB25 LGALS7B LY6K CAPNS2 PKP1 FXYD3 KRT15 FABP5 ST6GALNAC2
Column: 12885_2025_14150_MOESM1_ESM.xlsx-Table_S2-Unnamed_15

Genes (87): PNMA8A KLK6 GPR27 AQP5 COL9A3 ANKRD6 PPP1R1B LRRIQ1 WFDC2 NGFR ATP8A2 ETV5 ETV4 COL22A1 PPP1R14C POTEF NPW LOXL4 KLHL4 SAA1 SHISA2 ARK2C NTRK3 MALRD1 VWA2 PRR4 EDAR CHRM3 CMTM5 KREMEN2 PIK3C2G NPTX2 COL9A1 MPZ MELTF SYNM EMID1 NPB CRABP1 CLXN TFAP2C FOXL2 POU6F2 PCSK1 ZMAT4 TFAP2A HOXA9 PRAME FGF19 LRRN1 SLC6A15 IRX4 SFRP1 PODXL2 PON3 LRP6 KCTD14 PRSS21 SOSTDC1 CCND1 SOX9 GPR143 LRAT LGR6 TAGLN3 NUPR2 ERP27 RHBDL1 AARD KRT23 DZANK1 PADI2 NKX2-5 HOXC11 MEX3A SHANK2 MYCN MIA TNFRSF19 SBSPON SH3RF1 TGFA DLX2 RNF43 EPHA7 SPTSSB HEY1
Column: 12885_2025_14150_MOESM1_ESM.xlsx-Table_S2-Unnamed_16

Genes (95): CCNB2 CDC45 PSRC1 CENPF CDC20 RFC5 MND1 CCNB1 KIF23 NUPR2 TMEM97 PBK HMGA2 RFC4 TCEAL2 PHGDH RIBC2 FOXM1 GINS1 TOP2A ALX1 NMU CDC25C CENPS-CORT ETV5 GINS4 TUSC3 TPX2 PIMREG PLK1 SLC14A1 UBE2C CHTF18 MCM7 AURKB NUP62CL KCNG1 FDCSP SMOC1 LYSMD4 TTC23 TMSB15A FANCB NEK2 RNF175 DIAPH3 CDC6 RPL39L TROAP UBE2T PPP4R4 CDCA3 AMTN CENPH MNS1 KIF20A MYCN RAC3 RMI2 ECT2 OIP5 COL2A1 FGF19 TRIP13 NUF2 PKMYT1 ORC6 MAD2L1 DEPDC1 HOXC11 KRT81 MMP10 TK1 PRSS21 ZNF695 BIRC5 DHCR7 KREMEN2 RAD51AP1 PPP1R1B ANOS1 EN1 PAX6 GINS2 ETV4 PRAME KIF14 TEDC2 LTO1 PARPBP NKX2-5 ZWINT L1CAM CCND1 H1-1
Column: 12885_2025_14150_MOESM1_ESM.xlsx-Table_S2-Unnamed_17

Genes (17): NGFR ETV5 CXCL14 CCND1 TMPRSS4 FANCB LTO1 ANKRD12 PKP1 TYMS NPTX2 KIF11 SYNM CENPS-CORT JUP ZC3H12D LOXL4
Column: 12885_2025_14150_MOESM1_ESM.xlsx-Table_S3-Table_S3_The_17_marker_genes_with_significant_age-_and_sex-_prognostic_effects_in_ESCC

Genes (58): HLA-DQA1 B2M KLRC1 TNFSF18 HLA-A HLA-DRA CD40LG TNFSF9 IL10RB RAET1E HLA-DMA HLA-DPA1 CD276 LTA CTLA4 IL10 CD28 HLA-DQA2 TNFRSF17 CSF1R HHLA2 TIGIT PDCD1LG2 HLA-G CD48 ICOSLG NT5E KDR TAP1 IL6R ENTPD1 TAPBP CD244 TNFSF15 HLA-E PDCD1 HLA-DQB1 TNFRSF25 HLA-C HLA-F CD80 CD96 TNFRSF9 CD86 BTLA TNFRSF13B HLA-DPB1 KIR2DL3 TNFRSF13C IL2RA CD27 HLA-DOB TAP2 TMIGD2 TNFRSF18 HLA-DOA TNFRSF4 IDO1
Column: 12885_2025_14150_MOESM1_ESM.xlsx-Table_S4-Table_S4_The_correlations_of_the_immunoregulatory_genes_with_ESCC_risk_score

Genes (11): MAP2K7 EGFR MDM2 TUBB1 HDAC9 CDK4 IGF1R ZHX2 TOP1 ALK XIAP
Column: 12885_2025_14150_MOESM1_ESM.xlsx-Table_S5-Unnamed_1

Genes (929): RPS3 SMG5 DAD1 NPLOC4 TUT1 KLB SNRNP35 SENP6 SCAP XPO1 PHF5A SUCLA2 NLE1 BIRC5 PMAIP1 DDX39A KHDC4 CCT2 PRPF38A TAF5L NACA MKRN1 CHMP6 PTDSS1 PTGER4 RRP7A CPM DDX59 FCF1 GPN1 MYC KANSL2 PDCD2 PPP4C SMCHD1 SREBF1 ACTR8 H2AC20 DUT SFPQ CRCP ZNF706 RPTOR COPS8 MDM2 PABPN1 NSA2 HEATR1 MSX2 DENR POLR3K DDX47 TFRC DDX42 MEN1 CARS1 ZBTB11 PSMD2 MMS22L RAD21 COPS6 DHX8 EXOC4 LSM3 ABT1 TBL1XR1 CDC27 FLI1 TIMM10 SLU7 CFAP298 HYOU1 DDX19A DYNC1H1 PLK4 CDCA8 AP1G1 PSMB4 UBIAD1 TIPRL CKAP5 PSMB6 KARS1 AFG2B ARGLU1 DDX18 COPB2 RB1 UBA52 CHERP PDRG1 XRCC5 AMD1 MOB4 HAPSTR1 MRPL34 SUPT6H NEDD1 RPA2 POLR3C QARS1 TRAPPC8 NRAS EEF1G RPL19 GINS4 GPX4 PPIL2 ANAPC4 ZNHIT2 FOSL1 PRIM1 NPAT IL6ST DDX39B PSMD14 PIK3R1 USPL1 CDC42 SMARCB1 VDAC1 POLR2H ARPP19 LUC7L3 THOC3 STX18 SNAPC2 SUGT1 ARFGEF2 EIF2B4 IFNAR2 TXN FECH STARD7 ANAPC10 CCT4 CDC5L MAD2L2 MYRF MPPE1 TIMELESS CCT8 WWTR1 SOD1 PDS5B SNF8 GGPS1 AKTIP KCMF1 EPRS1 STAT3 PSMG4 FOXA1 NELFB RPL37A SSRP1 CDK1 POP7 BIRC6 TONSL PSMD3 WDR33 CDK4 PSMD12 CBFB ARCN1 TAF6 MASTL NF2 SBNO2 EIF3E KTI12 URI1 SCD TOP2A RPL4 IPO11 ORC6 SON PTPN1 RPL6 YAE1 TUBB PSMB2 TLK2 CPSF3 RACGAP1 ELOF1 RPL14 PRPF6 TTK CARM1 WDR48 LCE2A RPL36 HNRNPM CLP1 NFS1 HLA-DQB1 CDC16 DTL NXT1 EEF2 EXOSC6 ILF2 AK2 ATP6V1B2 CTNNBL1 NCAPG2 PPWD1 AURKB INTS11 COPG1 CDKN2A TRMT5 BCL2L1 GPN2 MED18 DDX41 TRAPPC11 AP2M1 PELO CDC73 MED9 CDK7 UTP23 COP1 PPP1CB MAD2L1 PLK1 BRD4 NUS1 SYVN1 WDR70 PSME3 SRSF11 NRF1 HNRNPH1 BCAS2 ACTR2 EFL1 SOX10 ACTR1A ITGAV NAPA PPP1R2 PPP4R2 UBA5 PI4KA ARF4 CDC123 PDPK1 RPS2 EAF1 H3C13 TXNRD1 YPEL5 SOX11 PAX3 YKT6 RPL23A PSMD11 GTF2B MAF CDAN1 MED30 PAK1IP1 RCC1 IPO13 CTCF RBM14 FAU ATP6V1C1 THAP11 INTS5 NUP43 RNMT NOL9 PCBP2 KRTAP5-11 UFD1 LTO1 RPS25 ALG2 U2SURP NUF2 VCP NOP56 VPS36 PRC1 AP2S1 INCENP POLE2 SRBD1 CPSF2 PPP1R8 PHB2 USP5 SRP14 CCND1 SOD2 INTS9 EIF4A3 PTPN23 MARS1 FARSB STRAP INTS3 EIF3A PCID2 WDR77 CHMP3 CDC45 GTPBP4 WDR43 INTS4 SACM1L TYMS UBR4 RBM22 RPL8 ESPL1 COPZ1 LSM4 ACTL6A SMC6 GEMIN7 PISD CUL3 APC CNIH4 CENPK AIRIM SPOUT1 SRSF2 MED11 YRDC TOP3A RPS16 GFER RSL1D1 TIPARP ARFRP1 CLNS1A EIF5 PSMC4 CPSF4 DBR1 SNRNP200 DHX16 PRPF38B CCT7 CMPK1 KRT8 SBDS UBE2M SKA1 AP3S1 RFT1 MED1 CACTIN POLR3F EIF4G2 SF3B1 GEMIN5 BRF1 RPL24 COPB1 FOXO1 RPL27 SARS1 WT1 CFL1 RUVBL2 TTI1 TRMT112 VARS1 CLTC GRB2 PKMYT1 DHX36 NVL NARS1 GNL3 RNGTT CTPS1 SC5D SGO1 RPLP0 TUBGCP3 SAP18 CINP NRBP1 SYS1 HSPA5 ARF1 ACTB WDR82 LARS1 SMU1 ALG10 PNPLA8 MBTPS1 LSM2 NOB1 ALG14 EIF3B GTF3C1 ALG11 DDB1 TAF1D PSMA7 ELAC2 TYK2 SF3B6 PUF60 IRF4 RPAP1 FURIN TRAF3 PEA15 NDUFB3 CNOT9 SMG6 RACK1 FARSA CAB39 POLR1A GPN3 EIF1 SNRPC HMGCR SNW1 PSMD6 RPS19 SNAPC1 KIF23 CIAO3 GSPT1 STAT2 ATP6V0D1 CTDP1 TP53RK DDX46 PTPN2 XAB2 SNRPB RPL32 WEE1 VIRMA KIF18A NCAPG GOSR2 GUK1 DCTN6 MPL RAD9A ALDOA JAK1 SIN3A LSM7 SS18L2 AMBRA1 ABCE1 DONSON TRIAP1 CFLAR PCBP1 GEMIN4 CCNB1 RPS10 PRPF8 RPS12 CSF2RB GTF2E1 RPL30 RPL10A BIRC2 ANAPC2 AFG3L2 RRM1 EGFR SF3A3 BUB1B SNUPN XPR1 ATP2A2 IMP3 RPL13 SRSF3 SNRPB2 CDK6 RPLP1 HNRNPA1 UPF1 TINF2 FZD5 HJURP IFITM3 STX4 DDX49 UBE2C SMC4 ALG1 PPP2CA MCM7 MAU2 CLSPN NOP16 KCTD5 METAP2 RAD51C DNAJA3 RPL27A HAUS5 MED28 GTF2F2 NIP7 CSTF1 RPS18 RPL15 POU2AF1 BRPF1 WDR75 SPC24 POLE ATP6V1E1 DYRK1A TIMM13 POLD2 TUBGCP2 DDX24 NOP58 PRKRA MYH9 SF3A1 RPAIN MCL1 GINS1 RNF4 NEDD8 RAPGEF6 PSMA1 ZC3H8 ATP6V1D PARS2 EFTUD2 RPL22 SNRPD1 NSF ATP6V1G1 ESS2 SNRNP25 BAP1 DLL1 EIF2B2 SUPT20H SETD1A DYNLRB1 DPY30 LDHA MDN1 PSMC3 EXOSC4 UBE2K RPA1 COPS5 RPL11 FXN COPA ARIH2 MAGOH ACO2 DHX33 MEF2B CDC23 NAPG SRP54 RMP64 LSG1 ABL1 GMPS GINS2 RBM8A ATP5MF VGLL2 CNOT1 RRN3 POLR2I ATP5F1A TAMM41 ZFP36L2 SPC25 RPS24 PPP2R1A ZBTB35 UBAP1 SNAPC5 CNOT11 TRA2B PSMB5 RABGGTA ATP6V1A ANAPC15 LSM8 DTYMK DPAGT1 PFDN2 KPNB1 RPSA UBTF FBL DCTN5 FAAP20 MIS18A MFAP1 TIMM22 TADA2B EIF2S1 ATP6V0C ACTG1 UBE2I DHPS NCBP2 SF3B5 ASNS ADSL PRMT5 UROD AQR YJU2 PRELID3B RPS15A CTR9 ARMC7 PAFAH1B1 TIGD1 STK11 SKP1 NOC4L RPL18 PPP1R12A GPI WNK1 RPL21 HAUS6 NMT1 FERMT2 ATP6V0B RBM25 EP300 WDR1 MCM3 SSU72 DNAJC9 DNM2 EIF4E VPS25 CSNK2B SNRNP48 WDR74 TOPBP1 CRKL PTMS EWSR1 RPL26 TTC27 FASN CIAO2B LSM6 RUVBL1 HSPA9 TPT1 TSG101 CAPRIN1 TAF1C CRIP3 SOX2 POLR3A RRM2 NUP93 NUP214 NUP205 FADD HGS RAC1 SEPHS2 PHB1 PYROXD1 EIF1AD CHMP4B YARS1 PCNA HSPE1 MCM3AP SNAPC3 ELP5 KEAP1 KIN NCOA4 ASCC3 AAMP UBL5 KIF11 ZNF207 POLR2E KRAS RNPC3 NCAPH2 CNOT3 RPP30 HMGCS1 PSMA2 SMARCE1 U2AF2 PNN EIF6 TUBG1 POLR2F POLR2D TRAPPC3 TRAF2 PTEN LCMT1 PPP1R15B SPDL1 LSM11 OSGEP MED22 GAPDH TRAPPC5 GPAT4 HAUS1 ELOB VHL IRS1 AK6 JAK2 SNRNP70 GGTLC2 TNPO3 DDX56 RPL12 POLD1 RHOQ MTBP FGFR1 PIK3CA CWC22 ACACA RNF31 NIPBL RUNX1 TCP1 PSMD7 UBE2F TMED10 LONP1 PRELID1 ZEB2 RPL13A PSMA5 MED23 ERH TOMM22 RIOK2 PSMG3 THOC1 BRF2 KLF5 DDX10 ABCF1 IARS1 CENPW THAP1 UTP15 HINFP SBNO1 CDC7 HSPD1 GET3 SRSF7 TXNL4B DDX51 POLR2G WDR73 ZMAT2 RPS20 SF3A2 AURKA NSMCE1 POLR3H NUP88 GMPPB SNAPC4 PSMD4 ZPR1 SLC9A1 KMT2A CHMP2A ELL CSNK1A1 COG3 PTPN11 POLA2 YARS2 RIC8A ISY1 UBE2L3 USP8 PRPF3 BUD31 UTP11 HSPA8 CTNNB1 SAP130 WDR5 CHD4 XRCC3 PDS5A NOP9 SLC25A40 TP53 WTAP TMEM230 RBBP6 H2AZ1 HAUS3 POLR3B CHORDC1 ETF1 CDH1 SDAD1 EIF4A1 SNRPD2 TRNT1 TBCB MVD SEC61A1 MVK IRF9 NUTF2 PSMC2 SOCS3 RPP25L POLR2C PSMB7 PSMB1 UBE2R2 FAM133B LETM1 MPHOSPH10 EIF3F TAF8 INTS12 NUBP1 UTP20 POP5 RPS13 COPE SYNCRIP DHX9 NDC80 THOC7 PPIL1 EEF1B2 WDR46 EMC7 PRPF31 BUB3 SRSF1 SKP2 SUPT16H SAP30BP MED6 TSC2 ARIH1 CHP1 INTS6 RAD51 NIFK IARS2 TFIP11 MAT2A ST13 CHAF1B STX5 RPL5 SUPT5H SLC39A7 NUP133 XRCC6 CAPZB NXF1 ATP1A1 MAPK1 CHEK1 MYOG SNRPF EEF1A1 ISCU TOMM40 OIP5 CDC37 PAM16 GTF3A SNAP23 CSK SF3B4 RPP21 EDC4 PSMA4 CREBBP TRPM7 RABGGTB SGF29 RINT1 SYMPK PGD PMF1 SF1 MED31 RFC2 RPS6 UBE2N TXNL4A ZNF492 ZWINT FOXD4
Column: 12885_2025_14150_MOESM1_ESM.xlsx-Table_S6-Unnamed_1

Paper: PMC12032815
